Paper: PMC5831720
Source: Rummagene, which extracts columns of genes from supplementary tables. Genes are given as human symbols even where the study used another organism, and not in the table's order.

Column: v1.xml-Table_1-Enzyme
Genes (11): MMP10 MMP14 MMP15 MMP16 MMP17 MMP2 MMP24 MMP25 MMP3 MMP8 MMP9
